Paper: PMC12125256
Source: Rummagene, which extracts columns of genes from supplementary tables. Genes are given as human symbols even where the study used another organism, and not in the table's order.

Column: 41598_2025_99909_MOESM3_ESM.xlsx-Top_100_genes-Supplementary_Table_3_Top_100_genes_associated_with_GULP1_expression
Genes (90): CCPG1, AUH, TSPAN1, STEAP4, KLK2, ARL1, HOXB13, NAALADL2, STEAP1, KLK3, TMEM106B, PLEKHB2, PPP3CA, PDLIM5, DNAJC3, ERLEC1, ZNF615, RBM47, ALDH1A3, PDE9A, RHPN2, SLC35F5, ARHGAP6, G3BP2, SCARB2, NWD1, AMACR, ZNF350, PGM3, STK39, SOAT1, FNIP2, TRPM8, PABPC1L2B, HERPUD1, TMPRSS2, GOLM2, AMD1, SEL1L, UMAD1, ARFGAP3, RAB3B, COBLL1, GCC2, KLK4, SLC45A3, ELOVL7, GOLPH3, ZNF761, RDH11, PLPP1, ARHGEF38, NKX3-1, MIOS, SLC30A4, DHRS7, REXO2, PRKD1, ATP2C1, CPNE4, SLC44A4, SEC22C, ENDOD1, DMXL1, OR51E2, RNF41, SH3RF1, TDRD6, ZNF385B, NUDT9, NAAA, FOLH1, SYNJ2BP, RWDD2A, FBXO25, CSGALNACT1, SMCO4, ERGIC1, DPP4, PPM1H, STEAP2, NEDD4L, PM20D2, UNC13B, ABCC4, GOLM1, GUCY1A1, TRIM68, TMEM192, TM9SF3
